Gene lists read by software from the paper's tables and supplementary files (Rummagene). Names were converted to human gene symbols, whatever the organism studied; row order is not kept.

Genes (315): TOP2B, RRM2, USP33, RAD23B, MLLT11, HSD17B10, DAB2, IL33, RAB15, EIF4A1, TPP1, EIF3L, HLA-DQB1, MTCL3, KRT8, SSBP1, FKBP5, NCBP2, USP5, H3C1, MUL1, DHX30, RPL21, PEX13, CCNY, AKT3, PDIA4, RFC2, EIF3C, LITAF, HNRNPL, HLA-DPA1, PSMD14, HLA-C, HLA-DPB1, PABPC4, PI4KA, HYOU1, SEC22B, IL3, CCNA2, PIGT, NDUFA13, TOP1, ALDH1A1, RIMOC1, STK38, RALB, PTGS2, TUBB8, MANF, RPL17, PSMA2, IDO1, SERPINB5, IFI27, STT3A, ATN1, IRS1, AXIN1, DBN1, METTL14, XAF1, CCNB1, MAPRE1, ADRM1, RTN4, FBXW11, COL18A1, STC2, GEMIN5, MIB1, NCOR1, RPL10, TECR, NRP1, IL7R, GYS1, HACL2, CCZ1, RBM25, ILK, PRKACA, FLNB, DSP, RPL13, CDH1, MBP, DST, PDHA1, TPX2, HNRNPF, ERLIN1, SOD2, KPNA3, ALDH18A1, DCAF13, MTHFD1L, KIF23, HLA-A, IL37, GOSR1, GLUD1, PSMA4, LEPR, TAGLN2, LAP3, MAGED2, BRIX1, WDR1, PSMD12, IPO7, TIPE1, MTMR6, ABCD3, CSE1L, CASR, OAT, DYNC1I1, EGR1, PRODH, PPP1R13L, SLC39A1, YTHDF2, HUNK, EEF1A2, ZFYVE26, VDR, HLA-DQB2, PEDS1, SRSF3, RPL9, SERPINH1, ASS1, RPL14, SRPK1, CARS1, PSMA5, TPD52, CETN1, XPOT, VPS37C, NOP53, PNPLA2, PPIA, SMARCB1, XRN1, PTPA, GATA4, SNRNP200, OSBPL8, CKM, NDUFA10, MPP2, RAD51, USP15, EIF5B, TGFBRAP1, KLHL22, ASPH, SLC25A1, EMC1, AZGP1, CAPN2, ILF3, IRF5, RAD23A, ATP5PO, DAPL1, GSTP1, PC, NLRP4, STAU1, CNOT1, EIF4E, RAB32, RUFY4, BAG5, SF3B1, RAP1A, FBXW5, CPT1A, CIP2A, TRAPPC12, GDI1, RPL37A, CCDC47, AGO2, TMEM33, RNF31, TRIP13, CD36, SVIP, NAP1L1, TRAPPC3, KLF4, BHLHE41, SERBP1, DYNC1I2, ELF1, IFI30, EIF6, CHMP5, HUWE1, PDCD11, MTCH2, WDR83, EIF3G, TMEM192, SSR4, RABGAP1, CYLD, GLT8D1, RANBP1, SMC4, HLA-DRB5, PDE4A, RRM1, GLG1, FLG, RPL15, MST1, GARS1, FLOT1, EIF2S3, KDM4A, PPP1CB, NDUFS1, NEFL, RPL22, TP53BP1, PPT1, PAQR3, DDX47, ACTC1, SRSF2, RALBP1, LETM1, AIF1, HM13, PCYT1A, SIRT7, PLEKHG5, RPL11, KLHL20, CSTF1, PER1, ESYT1, SUGT1, KDELR1, ING2, RPS8, IRAK1, CLCN3, RASSF1, AGK, SGK1, PELP1, ELOB, HSPB6, ENPP1, DEK, FBXO22, SLC25A10, FLOT2, PIP4K2C, AHNAK, HLA-DQA2, RPL5, TFCP2, SMC1A, PGRMC2, TOR1A, PPP1R9A, ITGAM, FTSJ3, IRS4, CAPN1, IL10RB, IGF2BP1, FEZ1, BAG1, SPI1, TFAP2A, KIF5C, BRCA1, FTO, UHRF1, AARS1, CAT, SNX7, NUP50, MGMT, VPS37A, GPX4, RCN2, CCL2, FH, FABP5, CFL1, NEDD8, FBL, C3, HMGN2, GFPT1, RPL29, DPYSL2, NTRK1, SLC7A5, PA2G4, PTPN2, NOS2, KAT2B, EDEM1, GPSM1
Column: peerj-14-20707-s004.docx-1-MIR150

Genes (314): PTPRA, UBE2K, HERC4, CTNS, PRKCQ, SCRIB, PCYT2, EIF2B3, NDFIP1, DNAJC11, TMED4, TOR1B, ATG14, DUSP3, CCDC88A, COQ6, DNAJC2, PPWD1, PWP2, CHKA, CHCHD2, AP2S1, SERPINI1, STAT2, SLC4A1, POLR2B, VMP1, EMC7, PPA2, ZDHHC5, RETSAT, ABCF2, DMPK, XXYLT1, MAP3K11, B2M, KRT15, LRRC47, DDB2, PEG3, SH3GL1, NAF1, LGR4, PLA2G1B, SEC24D, CSK, CHTOP, MYO1E, NPM3, MYO5A, GGH, DMD, PDLIM7, METTL17, RNPEP, NLRC4, APPL1, DEFB103B, NEDD1, FKBP1B, DDX20, ATXN10, PSENEN, HSD17B4, PRKAR2A, RO60, GNL3L, CCDC93, H3C14, LYN, PLA2R1, MPZL1, EGFL7, EXOC4, MLF2, EED, KIF2A, CERS2, GPI, SLC16A4, EIF3I, SDF4, GADD45A, RPL36A-HNRNPH2, HCCS, MED19, MACROH2A1, TERF2, EMC10, MARCKS, OTUD5, MCM2, CENPB, CTCF, MAK16, PRMT1, RNF152, IRF2, RUNX1, RABGAP1L, FBLN5, PARD6B, S100A6, H2BC11, TUSC3, MRPL21, AKR7A2, PRKG1, CAPN10, BLOC1S5, CERS6, MAPK8IP1, DNAJB9, FKBP1A, EIF3D, SIRT4, UBR1, EDEM3, ARSB, PTK6, DGAT1, LARP7, CSNK1E, ACP2, DCAF7, XAB2, CEP170B, ITIH4, POLR3A, CPNE1, RBMS1, ADNP, CTNNA2, PDS5A, CA2, NFS1, NEMF, PPP1CC, MMS19, P3H4, PMP22, MYOT, NR3C2, EXOSC3, ERAP2, NRG3, SCAP, ZC3H14, UTP6, CTSL, CEP63, CBR1, LSM5, DERA, NOC4L, MAN2A1, PDCD5, UACA, ERGIC2, SUPT5H, UBE2A, ANKDD1A, GNAI2, TAF1C, SLC12A6, MICA, MBTPS2, NIPA1, TTC1, SF3B2, NIPSNAP3A, NRG2, TRIAP1, PIGO, VTA1, ZEB1, PPIG, C5, CPD, MED12, FNDC3A, NAGLU, DLC1, RPP30, DPM1, MRPL37, ARPC3, NCKAP1, MYBPC3, SGSH, RRP9, GNA13, DDX49, MTG2, GTF3C3, NOL9, REEP2, NME2, ACTBL2, RNF149, HCRT, CDK4, WASHC2C, MYL6B, ENDOD1, WASHC5, ELANE, CYB5B, IQGAP2, COPS4, DCXR, ARID3A, NPR3, TRIO, LAS1L, SYNGR2, GSDMA, KIF11, GOLM1, ITM2A, CX3CL1, HSD17B8, MCRS1, NRG1, AFP, ZRANB2, SLC4A2, GOLIM4, MAP2K4, LTV1, TMED2, SNX5, GPN1, CXCL5, XRN2, TMEM259, GNB4, QSOX2, SRSF5, ARNT, CLP1, GCDH, LMAN2, RAI14, SF3B4, AHSA1, DOT1L, AKR1C2, SOAT1, MYL12B, PRKCSH, CISD1, SNX10, ATG13, YTHDF1, MUC2, WDR45B, GJB5, RCL1, HSPA2, PBK, MRE11, MECOM, TUSC1, AP1B1, SBDS, PRKN, WDR26, GPAA1, DNMT3A, SNRPN, FOXRED2, ADAM17, TUBG1, LDB1, LIMCH1, TPM4, ETS2, RHBDF1, SUPT20H, BAMBI, GTF3A, CSNK1D, NME1, DNAJC13, HMGN5, SLC29A1, FECH, CBX3, PPP2R2A, ARL8A, RUBCN, TMX3, SLC38A1, PITRM1, HNRNPAB, PLS3, SET, PCMT1, TMED7, ATIC, FOS, S1PR1, PPP1R8, KLHL24, ATG101, NENF, RACGAP1, NCEH1, ERO1A, EZR, ARSA, LMAN2L, PSMD7
Column: peerj-14-20707-s004.docx-1-TMCO1

Genes (319): TRIM16, TIGAR, TBC1D10B, MID2, DDX3X, USP1, PIM3, PICALM, TM9SF3, PON2, PHB2, RAB31, SIRT6, DAO, DCN, TMEM74, UBE2D3, TFE3, TUBA1B, WDR18, TREM2, VPS33A, XIAP, PKM, PNN, TOM1, SAV1, VPS16, EPAS1, HSP90AB1, BUD23, ZFYVE1, TRAF2, ANG, IL10RA, YWHAQ, RRAGA, TAF15, RAB1B, CTNNB1, STOML2, MAP1S, TRAPPC2, KIF5A, RIPK2, CFLAR, SURF4, NPC2, RETREG3, GLE1, G3BP1, CEBPB, MCCC1, SNX17, CYCS, FADD, BNIP1, AQP3, PRKAG1, RHOG, FNIP1, YWHAZ, ATXN2, PSMB5, RAF1, RBM8A, INSR, YWHAG, BABAM2, BCL2L11, UBE3A, HDAC3, NEU1, SORL1, SNX14, PRKDC, DNAH8, BIRC6, BOK, CDC14A, RBM14, AIM2, AGER, JUN, TNFRSF10D, CERKL, WDR47, HFE, STUB1, ABHD10, HSPB1, CCNF, CXCR4, VPS18, LGALS3, USP8, OPA1, TAOK1, RPS20, ATXN1, CBS, UBA1, B4GALT1, RPS25, SAR1A, MYO6, RNF185, VPS51, ITGAV, VPS37D, KAT5, CSNK2A1, SPTAN1, UBE2D2, CASP9, RRAGB, RAB23, ANXA11, AKT2, COG1, LMNA, HDAC9, VRK1, LAMTOR1, RIPK1, RAB33B, IL23R, ACBD5, TRIM23, CLN3, RNF166, TUBB4B, PIK3R2, IFNB1, VMA12, GAPDH, PDCD6IP, HRAS, CHMP4B, ERN1, TRIM13, YWHAB, MAOA, MTMR3, CDKN1B, ITGB1, STIM1, FURIN, FOXP3, MCUR1, TRIM17, WDR6, EIF2AK3, BIRC5, SPART, PPARG, ITGB4, S100A8, SEC61B, PSMA1, TOMM20, SPNS1, SMS, PIM1, ATF6, PSEN2, CASP7, CALU, PANK2, HSF1, EP300, UBB, GBE1, HDAC2, RAB18, ATP4A, RARS1, AURKB, ATP6V1A, HSPA4, TNFSF10, MAPK15, GSK3A, WASHC1, CRY1, TMEM39A, LEP, MEFV, TPR, BBC3, DHRSX, UBE2N, PPFIBP1, CHCHD10, PLEC, RNF168, NFE2L1, PRPF38B, ITM2B, IRF3, CLTC, LUC7L2, SUCLG2, CFTR, NOTCH1, RAB11A, CXCL8, CD44, RAB33A, PSMC2, AKAP13, CGAS, WWTR1, SNAP29, VPS41, DIRAS3, CAV1, BRAF, BSCL2, PSMB4, TSC1, CAVIN1, NEDD4L, TOLLIP, NSDHL, EEF1A1, NOTCH3, PIK3CG, CSF1R, DAPK2, PMAIP1, RBM39, NEFH, TMEM41B, XBP1, NIPSNAP1, TGFBR2, UBA52, VDAC2, MDM2, VPS54, HDAC4, YWHAE, RAB12, SMAD4, SMAD3, PON1, ABL1, STX5, YAP1, SNCB, PSMA3, PHAF1, AFG3L2, PIK3R1, UNC13A, RUNX2, NLRX1, PIK3CB, DYNC1H1, FAS, IKBKB, FKRP, DNAJA2, RPS18, IFI16, E2F1, RETREG1, FHL1, AP3D1, NIPSNAP2, MON1A, TSG101, WAC, VDAC1, DYNLL1, TANK, BAD, DRC4, LRSAM1, TMEM150B, ATF4, IGF1, MTPAP, RACK1, AKT1S1, C1orf35, CTSA, PHF23, AIFM1, DNM1L, NSFL1C, MAP1B, ITPR2, FUNDC1, S100A9, PRPH, RPS27A, STK4, SH3BP4, TNFAIP3, NCBP1, HTATIP2, PRKAG2, UCHL1, NRSN2, HSPA1B, PLEKHM1, PSMA6, USP36, CDKN1A, RHEB, THOP1, RB1, EIF3M, ERFE, VPS11, HEXB, USP19
Column: peerj-14-20707-s004.docx-1-PSMC5

Genes (312): ITCH, IST1, PREP, WNT3A, TM9SF4, AP1S3, VPS13A, RPL35A, ZG16B, H1-4, RUSC2, U2AF2, LANCL1, PFAS, SPP1, SLC2A3, TMEM164, LGALS3BP, EIF3B, TOMM6, H4C1, MDH2, SMPD1, STXBP3, PLOD2, NCSTN, ITGB7, PSMD6, TAF6, EBNA1BP2, IRF7, RTRAF, PURA, EPS15L1, GAK, VPS26B, U2SURP, RPS12, SNAI1, TSLIG3A, CUL4B, COPG1, GPC4, CLPTM1L, SPOUT1, GNB1, TBC1D4, UBE2D1, GJA1, ANKHD1, CNOT4, ATP6V0C, VTN, SPHK2, GPX8, AP4B1, HMGA2, KDM2A, MCCC2, SBSN, RAB40A, MED4, LGALS7, BMP5, TRAPPC2L, YLPM1, RARA, RP9, CLEC4A, CTSZ, MARS2, DCAF17, FGF1, SEH1L, ARHGDIA, SIVA1, TNFRSF21, TM9SF2, DYSF, CCL3, SHMT2, AQR, CLPTM1, MVP, TBCK, STK25, MUC1, SMCHD1, PRKCZ, SRP72, VPS13B, NAA15, RING1, SOX2, GSTM3, MRTO4, ADAM9, TOM1L2, RPL26L1, RHOB, PAK1, AGFG1, CALML5, SPTBN1, EFNB2, RAB40C, SEPTIN7, GPC1, AGT, MYCN, SOST, FSCN1, MPDU1, NUP188, ITGAL, TMEM160, CDC50A, RPL36, MAX, GNAS, NR1H2, TRIM14, PRKCB, MT-CO2, FZD10, FEN1, S100A11, CCDC86, SERPINB3, TSLIG3B, PSME2, BANP, TSR2, WBP2, DYNLT1, CXCL12, NOX4, RALA, SRM, PNP, SLC33A1, CCDC12, SNRPA, MACF1, SNX27, NACC1, ARFIP2, SDHD, TBC1D2B, PHLPP2, ANP32E, H2AC14, ALDH9A1, RAB11FIP1, PRKCA, ATPAF1, ATP6V0A2, RNF2, LARP4, E2F4, RCC2, PLOD3, TRA2B, CASP5, RBBP7, ZFP91, ECHS1, TGFBI, CDC34, BACE1, PRCP, SMARCA4, AIMP1, TIMD4, AKR1C3, CRNKL1, SPINK1, UBL4A, STT3B, RPL4, CEBPZ, VARS1, NRBP2, KRT2, PKP3, IFNA1, SEC61A2, KIDINS220, UFSP2, FKBP15, MRPL38, PRDX4, PGK2, MARK2, H2BC15, RPL35, TNFRSF25, ARHGAP4, NUP210, MAP4K4, DUSP4, SRPRB, TBC1D9, RBCK1, ZFP36, NUP133, M6PR, IRF8, GSTO1, GPS1, FAP, TSPAN1, MEF2D, NSMAF, BMP3, CD209, YME1L1, KCTD7, CALM2, CPVL, KLHDC10, RANBP2, LAPTM4B, TNIK, HDHD5, CHAF1B, NUDC, ERMP1, NLRC5, PNPO, UCP2, MCM3, BMP6, ITSN1, SERPINB12, MRTFA, SUCLA2, RAB27B, NGDN, RALY, ITGB5, PTOV1, STX4, ATP1B3, FOXM1, DDX10, SERPINB2, PTPN6, IL13RA1, SRP14, MADD, COL6A1, IL21R, SARS1, CTNND1, PSMB2, MMP9, FGFR1, POMGNT2, IL1A, CIB1, ZFAND1, NOS3, UTP3, TNFRSF10A, SERPINA1, SP7, DDA1, PKMYT1, JUNB, DCTPP1, SARNP, ST13, ANXA6, TRMT112, SLC38A9, S100A10, PIGS, DLST, GZMA, URB2, HNRNPA0, CREB1, ZFR, POLR1A, S100A7, GLB1, PRKCE, CCN1, LIX1, PGGT1B, PSMC1, FAM120A, THBS1, NR2C2, ABL2, ACTL6A, USO1, CD274, HAVCR1, LRRFIP2, P4HB, EIF1AX, WHAMM, GGPS1, BORCS6, PEDS1-UBE2V1, APOA1, BRSK2, CAB39, AP2A2, PRKD1
Column: peerj-14-20707-s004.docx-1-ATP6V0A1

Genes (309): NHLRC1, SUPT16H, PLAU, TWNK, PFKFB3, BRI3BP, FZD9, RRP12, PPP1R12A, NUMB, EXOSC2, AP1M1, SBF2, TFAP2B, FBXL4, SRSF7, SLC25A5, PKD2, NUDT16L1, MTMR2, LONP1, RGS19, PIAS4, SEC23B, STMN1, ITGA8, ZNF418, CHMP1A, AATF, SRMS, FTL, SRP54, RPS14, CCZ1B, NUP160, WDR48, GNAI3, AHCY, IL12RB1, PIN1, TFAM, CACYBP, IL13, RPA2, NAT10, ATP6V1H, SEMA3A, LSM6, PSMA7, DICER1, GBF1, VPS33B, RAB11B, ERGIC1, SGPL1, TOP2A, HNRNPH3, PLAA, MAT2A, RPS11, C1QBP, GDI2, BSG, DVL2, ADAR, SMC3, CTSS, WNT16, RPN2, IPO5, ATP5F1C, STX7, LMAN1, EIF3A, STX8, NEK9, CLINT1, AGL, MYH10, H2AX, IL3RA, RTN3, SCAMP3, RUVBL1, UTRN, AP2B1, EFTUD2, CAPRIN1, RPS24, GCN1, PDIA3, ZDHHC19, KIF5B, PTH, PSMD13, USP9X, ACLY, ITGA7, RPS6, DDX55, TUBAL3, ACACA, MPP1, TBC1D7, DYRK1B, GART, TBC1D1, UBXN6, AP2A1, ATP6V0D1, CYC1, STK38L, RPS27, ALKBH5, CDK5RAP3, PML, TRAPPC1, FHL2, LGALS9, SCARB2, BTRC, WARS1, TINCR, H1-2, VTI1B, TNFRSF11B, PI4K2A, SESN1, JUP, IGF2BP3, MARCHF8, GMPS, IMP3, EPRS1, MBNL1, NQO1, PTPN1, QARS1, ITGA1, ACAT1, CAND1, NOP58, SLC16A1, ALDOA, TKT, TDRD3, FBXL2, CD4, PRDX1, MTMR4, PSMD10, CTSC, CCR1, FAIM, HSPH1, PSAT1, PDK1, NUP107, CD47, RPS7, SAFB, SNRPD1, BCL2A1, NCOA3, SLAMF1, SEC24B, TP63, APEX1, RPN1, RPL27, IDH2, CUL1, NFKBIA, TRIM8, RPS19, DYNC1LI1, UQCRC1, EEA1, ACTR2, LRP1, ERCC6, HGH1, RAB2B, TRPM7, PLAC8, ITGA6, RPL13A, CALCA, PRDX2, FARSB, DMXL2, GPRASP1, TRPV1, SEPTIN9, DDIT4, SLC25A12, RPL12, AKR1B10, PCLAF, RPSA, HBB, POLRMT, INA, RPS9, NUP155, IL11RA, GLS, SMAD9, IL15, HADHB, IL5RA, DHX37, RBM28, WNT10B, ATL3, LUZP1, STX12, DDX54, PNO1, SSRP1, VPS45, RPS5, ACTG1, FAM111A, F3, ZC3HAV1, UQCRC2, ACO2, CSTB, ITGA2, MAP4, ACTN4, SMURF1, TMEM43, PRRC2C, RPL18A, BAG2, RPS3A, HGS, RAB3D, EEF1D, CCPG1, VPS26A, DDX39A, MVB12A, DKK1, PES1, COL8A2, RPL6, CD84, RPL3, ARG1, MYO1B, FASLG, PTK2, TWF1, EEF1B2, PRPF19, TNIP1, TPM2, CSDE1, TFAP2C, PGD, SEC61A1, EPHA1, CDK7, RPL18, KIT, FIS1, HLA-DQA1, ERLIN2, ITGA9, IFT20, MAGEA3, CDC25B, USP7, NUMA1, SEC62, SEMA4D, FGFR2, RAB30, TJP1, DUSP16, DARS1, DDIT4L, GTPBP4, MIF, DSG2, EHMT2, PPARGC1A, SP1, RANGAP1, RPL23, TRAPPC11, PCBP2, IL4, IMP4, CHERP, VPS28, CDK6, TRIM6, VPS37B, IGFBP7, KL, ENO1, RPL8, PXN, U2AF1, PCNT
Column: peerj-14-20707-s004.docx-1-PSMD11

Genes (314): SLC1A5, HRNR, MCMBP, NAPG, SPTLC2, ITPR3, RIC8A, TXNL1, RAB3GAP1, ETF1, KTN1, COMT, KBTBD7, RPL10A, TAOK3, SNRPB, TSR1, SMU1, GLO1, CLPP, ITGAX, THOC3, SRRM2, DDC, METTL3, AKAP17A, CSRP1, SVEP1, TAMM41, NDC1, LMO2, EPHB3, CD24, PTRH1, SLC1A2, MRPL30, NAMPT, PDXDC1, TRABD, TRPM2, TBL2, RBPJ, PRKAG3, RABL3, TXNDC17, PSMD9, SEPHS1, NDUFS8, SYNE2, CD109, LYSET, BCL2L2, APLNR, OS9, NPRL3, PMPCB, SSR1, ATAD3B, ALPI, ECPAS, ATAD3C, FLAD1, BASP1, PIGK, FZD5, NUP98, NECAB3, FLT1, PDGFRB, EIF4A2, RBFOX3, MMP1, IDH3A, RCN1, AKAP8, RPL34, MYO5C, FAF1, CEBPA, PPIL2, PGLS, TOMM7, TAB2, RNH1, RHOT2, SLC7A11, NSUN5, SEPTIN11, TRIM55, CDIPT, MSH2, NRP2, PFN2, ARHGEF19, TUBB1, ADSS2, CASP8AP2, CXCR3, SPATS2, TYMP, CBX5, CRHR2, AKAP1, COPZ1, PDGFB, VTI1A, NTHL1, FPGS, MRPS34, DCAF5, L2HGDH, MYL1, METTL13, RNF40, TPP2, CAMK2G, AKAP12, CDK11B, TET1, DCD, STIP1, RPL22L1, WAS, MAZ, FXR2, DNAJC16, GOLGB1, JMJD6, LPIN1, CREB3, SNCG, PRKAR1A, DEDD, NAXE, HNF4A, YTHDF3, TRIM50, HNRNPUL1, STAT5B, BLM, SCO1, ABHD5, GPX1, FANCI, AOC1, H4C14, ARHGAP10, EDC4, ESR2, USP12, PPIL4, DHX15, KLF9, LLGL1, IARS2, MAP7D3, ERAP1, CHCHD6, RDX, ROMO1, GULP1, TMEM39B, POLDIP3, NOL11, FZD1, TNFSF15, SIK2, LIX1L, EARS2, SORT1, GCLC, FNDC5, OBSL1, PAPPA, SUMO1, EFNB1, F13A1, KCTD5, NONO, KHSRP, RMC1, SERPINB6, KIF22, DDX50, JMJD1C, CCL26, MRPL41, PLIN1, PRAM1, CAST, TUT1, RINT1, EFEMP1, TCF20, CLPB, POLR3D, GLI3, USP11, NSUN2, RNASE1, CTNNBL1, PLD2, RBM17, WASHC4, NAA10, DEGS1, CERS1, EHD4, NCAPG, PTDSS1, ECI1, FZD2, IRGQ, UBFD1, CLIC4, LARS1, ATR, SRP68, CBFB, POR, AFG2B, VPS13D, CNP, PISD, LLGL2, MYO18A, CDKN3, HSPG2, PSMB3, ROCK2, GJA8, YTHDC1, MCTS1, UPF3B, MPHOSPH8, SRSF9, LAMC1, CARD9, MAGT1, MRPL15, PNPLA8, ATP5PD, SRSF1, OTUD7B, EIF2S2, ASIC1, HERPUD1, MAP3K5, HDGF, UBR5, DMAC2, FBLN1, WASF2, SUMO2, RHOT1, BLVRA, SLC22A4, HAL, MYO1D, TUBA3C, SLC30A7, ZFAT, GPATCH4, LTBP1, UGGT2, DHX8, GLI2, KRT1, PHF6, MYO10, CELF2, ARHGEF11, GGCT, ATP6AP1, ANKFY1, BAZ1B, DIABLO, STX2, DARS2, SDCBP, CCR2, RIOK2, MAPKAP1, NAPA, SPARC, SUB1, RBBP4, TUBA3D, GOLGA3, COX4I1, THRAP3, EMG1, TGM1, DHFR, PLD3, DDR1, GMCL1, CIAPIN1, TUBA3E, MIA3, LAMTOR4, GPX3, IL18, STAMBP, C11orf98, AQP5, VPS35L, ERLEC1, ILF2, CASP10, HMOX2, ADPGK, CAP1, CASP6
Column: peerj-14-20707-s004.docx-1-MIR1301

Paper: PMC12875250 (part 2 of 2)
